Gene lists read by software from the paper's tables and supplementary files (Rummagene). Names were converted to human gene symbols, whatever the organism studied; row order is not kept.

Genes (14): EPHA3, FOXE1, GADD45G, IRF6, MAFB, MYC, NOG, NTN1, PAX7, RBFOX3, SPRY2, THADA, TPM1, VAX1
Column: fgene-09-00413.nxml--Nearby_candidate_gene
Caption: Nineteen independent SNPs (Table **2**)  Candidate SNPs for NSCL/P identified by previous GWAS in European populationsABCA4/ARHGAP29PAX7IRF6THADAEPHA3COL8A1/FILIP1LDCAF4L2/MMP16MYCGADD45GFOXE1VAX1SPRY2TPM1NTN1NOGSOX9 /TANC2RBFOX3MAFB

Paper: PMC6207999
